Paper: PMC6304453
Source: Rummagene, which extracts columns of genes from supplementary tables. Genes are given as human symbols even where the study used another organism, and not in the table's order.

Column: main.nxml--Sample_ID; main.nxml--Leaf_extract_fractions
Caption: The results pertaining to contents of different phenolic acids (**Table 2**)  Phenolic acid profile of chloroform extract fraction of Clerodendrum leavesBenzoic acidMF3F4F5F6F7F8F9F10
Genes (7): F9 F8 F5 ATP5PF F10 F7 F3
